Source: Rummagene, which extracts columns of genes from supplementary tables. Genes are given as human symbols even where the study used another organism, and not in the table's order.

Genes (12): STAT1, XAF1, OAS1, TNFRSF17, IFI44, RSAD2, IFI35, GBP1, JCHAIN, IFIT3, OAS3, CXCL10
Column: ijms-26-03765.nxml-Table_1-Gene_Symbol

Paper: PMC12027590
